Paper: PMC6390024
Source: Rummagene, which extracts columns of genes from supplementary tables. Genes are given as human symbols even where the study used another organism, and not in the table's order.

Column: mmr-19-03-2041.nxml--Gene_symbol
Caption: 1. The top 10 upregulated and downregulated mRNAs with a |log2foldchange|>2.0 are presented in **Table II**  The top 10 upregulated and downregulated genesLIN28BSIX2DGKKVSTM2BGPAT3CHRNA1DLK1COL2A1PCDH15GATA4Gene symbolUMODAQP2KNG1FXYD4GP2SLC9A4CLCNKABSNDHRGSEMG2
Genes (20): AQP2 BSND CHRNA1 CLCNKA COL2A1 DGKK DLK1 FXYD4 GATA4 GP2 GPAT3 HRG KNG1 LIN28B PCDH15 SEMG2 SIX2 SLC9A4 UMOD VSTM2B
